Paper: PMC3095104
Source: Rummagene, which extracts columns of genes from supplementary tables. Genes are given as human symbols even where the study used another organism, and not in the table's order.

Column: v1.xml-Table_5-Kinase
Genes (5): EGFR, ERBB2, FLT3, KIT, PDGFRA
